Paper: PMC10266353 (part 2 of 4)
Gene lists read by software from the paper's tables and supplementary files (Rummagene). Names were converted to human gene symbols, whatever the organism studied; row order is not kept.

Column: Table_4.csv--Unnamed_0
Caption: Click here for additional data file
Genes (1523): TTC14, INSIG1, UGCG, GOLPH3, USP9X, ABHD17A, TTC7A, PTAR1, TMEM208, NUDT21, CLTC, COA5, EBP, ACTA2, HAPSTR1, PCNA, NEK7, CYRIB, RNF115, IL2RG, TMBIM6, COX6B1, CD69, CSNK1A1, CD38, RPL10, HELLS, ERO1A, SYNE2, EEF1A1, GIMAP7, RPS14, AEN, MNAT1, LSM4, UQCRB, TMED10, PSMA7, POLR3GL, GZMK, SMIM14, TRIM22, SCP2, NFATC2, GADD45A, RFTN1, LRRC58, UBXN4, RPL36, CENPF, ETS1, DHX57, TFDP1, EIF2S3, MRPL41, UBB, SH3YL1, WDR1, TOR1AIP1, LMNA, HNRNPUL2, CTNNA1, CYBA, ARID1A, RPL37, SRP14, ETV6, PIGX, UBE2K, HS2ST1, PSMA4, CD164, CREM, TAB2, RECQL, SPPL2A, RDH10, ACAA2, STARD7, XAF1, ZNF302, SEC22C, H3-3A, UQCC5, RWDD1, FAS, BCL2L11, ANP32A, PFN1, H4C3, NCKAP1L, UBE2R2, SFT2D2, PHLDA2, TMEM33, B2M, TIGAR, MX2, FYN, TMSB4X, NDUFA6, RER1, ATP5MC3, ANAPC16, EDF1, NPLOC4, MT-ND4L, BACC1, ATP5MF, SOCS3, TMEM50B, RNF181, FOXP1, VDAC1, HINT1, HLA-DRA, ATP5MJ, PDXK, KCMF1, RANBP6, FLNA, GALM, CALM3, BLM, SLC7A6, NUP62, KDM5B, XPC, PHACTR2, KDM5A, SRSF4, CPSF2, MT-CO2, RFLNB, KTN1, MAN1A2, EXOC5, HLA-A, PSMA6, UROS, NAMPT, ACOT13, COPS9, YAF2, GPR183, JUN, UBE2B, NDUFS8, IGFBP4, STK32C, SURF1, RPL14, CD70, CDV3, ZEB2, NDUFA8, TAGLN2, IFT20, CD63, BAD, CYSTM1, ARL4C, MKKS, SATB1, PURA, COTL1, S100A2, SPCS2, LNPEP, TMEM167A, KHDRBS1, TMSB10, SREK1IP1, PTEN, DHRS7, PJA2, C18orf32, IRF2BP2, ITGAL, ARHGDIB, YWHAQ, RAB10, APRT, NUDT5, GNG2, ANKRD39, COX7C, RASSF5, CAMK2D, RBX1, ZFP36L2, CD99, SH3GLB1, IKBKB, GPX4, ARF6, DYNLL1, COX20, ATP13A3, JARID2, CALM2, LGALS3, SNX18, CTBP1, ELOVL5, BASP1, PRKAR1A, LAMTOR2, EIF1, G3BP2, IER3IP1, HNRNPL, PSMB4, NIBAN1, TAX1BP1, TRAPPC5, HNRNPA1, POLR2A, GSS, SERINC1, SRSF5, PRKACA, EIF4G1, EZH2, NCOA2, CLN5, RAP1GDS1, CD3D, HAGH, F5, ATM, LSP1, NFIA, LCN2, RGS10, EBI3, UFL1, PSMC1, EWSR1, HMGB2, CHCHD1, LY75, PPM1G, OGDH, ARHGAP30, SNF8, RHOF, PARP14, BTG3, VMP1, NLRC3, CSTB, PSAP, CELF2, MDH1, ACAP2, ARMCX3, MT-ND3, CKS1B, MAPRE2, IL2RA, CLDND1, ARL6IP4, HMGN1, AURKAIP1, VDR, TPM4, PFDN5, SKIL, GRAMD1B, STIP1, SEPTIN11, GIMAP1, RNF7, SSR1, CIB1, PRKACB, ADAR, BCOR, LPP, LARP4, FAM50A, HLA-F, GTF2A2, RPL13A, NCOR2, FNBP1, LYPLA1, BTF3L4, TXNDC17, DNAJB14, COX6C, WNK1, THOC7, ACTN4, ATXN1, NUDT1, TYK2, SKP1, SASH3, VPS13C, FAM120A, SELENOK, ARPP19, MED13L, CIAO2B, CD8B, CISD2, HIF1A, TMEM60, TMED5, LCP1, BCL6, CD79A, NUP50, TM9SF3, CSGALNACT2, DYNC1H1, MTLN, LSM8, BIRC2, CHCHD2, RPS17, RAD21, PHLDA1, POLR2K, TMOD3, DIAPH1, NAA38, SIPA1L1, REST, TIPRL, ROCK1, UQCC2, CD2, CLSTN1, IL4R, UQCR11, TACC1, PCLAF, ROMO1, CTSC, ID2, NFKB1, MT2A, RAB27A, TUBB, SPTAN1, SLC38A1, ELK3, MDFIC, FBXO22, PPDPF, ACTR3, ERVK3-1, FMNL3, KLF12, PSMD7, DDHD1, GIT2, TAF1D, ZNF706, NFATC2IP, RAB5IF, PRMT2, SPOCK2, UBE2A, PFDN2, ASH1L, KLF10, LAGE3, VOPP1, LCP2, RBPJ, ZMIZ1, PRDM1, TMA7, SRSF7, DDX52, ARPC2, ATP5PD, GFI1, TTL, CLIC1, SLFN5, RYBP, CMC2, SUN1, PNN, CARHSP1, CAPZA1, JPT1, SERBP1, PTMS, DEF8, PPP1R2, YWHAH, DHFR, KRTCAP2, MON1B, TRAPPC2L, SLC6A6, LAMTOR5, TNFSF4, SIKE1, BAX, POLR2B, CDKN1A, MYEF2, PKM, FIS1, GIMAP4, SZRD1, NCBP3, TNIK, ZFP36L1, BCL7C, SAMD1, CMTM8, PTTG1, TFPT, CAPZB, CTNNB1, NEDD8, RAB11A, BMI1, MCM6, BLOC1S1, RTN4, YBX1, GOLGB1, TSC22D3, IFI27L2, MACROH2A1, ASCC3, IL7R, COX17, SQSTM1, ERAP2, TMEM258, PMEPA1, CLEC2D, PSMD11, ATP5PF, MYL6B, DNPH1, CAND1, HNRNPUL1, IKBIP, YTHDF2, CTLA4, FLOT1, ZEB1, AGO3, DPP7, SUPT6H, KRCC1, COX14, CAPNS1, IGFLR1, PIM1, NPM1, LPXN, TRIM56, CCDC47, IL21R, NDUFV2, NRDC, CYFIP2, DENR, S100A4, ANXA5, PRDX1, DDX3Y, MED29, CD58, MAPRE1, RPL24, RPS8, CD96, MSN, AP2B1, PPIB, HTT, ERBIN, CCPG1, SCAMP2, FKBP1A, ARL6IP1, SETX, POLR2F, VAMP5, IRF1, EEF2, AAK1, RAC1, CD6, COPE, NINJ1, NDUFA11, MAP3K8, UBE2S, RPS24, MRPS33, LIMA1, CLTA, RPS18, UTRN, CHD3, TXNIP, CDK13, MT-ATP8, SS18, PRRC2B, FAM43A, HSD17B12, ATP5F1D, ATP5IF1, ATP5F1E, MOB3A, CBX5, NOP53, ARF3, DOCK2, TPP1, PSTPIP1, PRPF40A, TIMM17A, RPAIN, ZC3H13, ID3, CYP51A1, ARID1B, BCL11B, ARLN, SYNCRIP, PSMD2, ITGB2, TMEM230, PURB, C19orf53, BACH2, SIRPG, OTULIN, RPL39, ABCG1, GNG4, MTHFD2, RUNX1, NDUFC2, FDPS, SPCS1, MIER1, ENTPD1, SNX9, PPP1R15A, PCBP1, GNA12, PARK7, HNRNPU, EMB, CCNG1, ATP1A1, EIF4G3, BRK1, PTP4A2, CKS2, ELOC, STMN1, PTPRA, EIF1B, ANXA2, RAP1B, MBD5, MSI2, PIK3IP1, RPS3, TAOK1, ADGRE5, OAZ1, HMGB1, ZBTB1, CRIP1, SELENOS, IL10RA, SPAG9, RNASEK, COPA, PSMD8, ATF3, SHOC2, TRIP12, HNRNPH1, S100A6, HNRNPDL, ATP2A2, PRPF8, CDK2AP2, RPS10-NUDT3, PSME3IP1, FKBP3, UFM1, POMP, ST8SIA4, H2AZ2, COPB1, CHURC1, ETFB, CORO1B, C11orf58, UBALD2, LIME1, MRPS21, RPS10, ATP5MG, VEZT, PAIP2, KLRB1, S100A10, H3-3B, SUB1, MYL12B, KIF20B, MYO5A, SH3BGRL3, UBQLN1, GTF2H5, NDUFB7, SFXN1, CD59, H1-2, SH2D2A, MAP4K4, ANXA4, TOMM5, CHMP2A, JTB, PGK1, H2AJ, ZNF101, SRP19, SRI, CCL5, SCML1, JOSD1, PPIA, EIF4A1, ZC3HAV1, SNRPD2, TPM3, MRPL57, ARF5, DDB2, COX7A2, C9orf78, TIMM10, FDXR, APBB1IP, COMT, MRPL40, CRTAP, SUPT5H, ASAP1, SLC25A3, ATP5ME, EIF3E, ADD1, TAF11, PTBP3, CHFR, BHLHE40, HLA-E, DAD1, ARAP2, C12orf75, DYRK1A, UBL5, RPL39L, BOLA3, ATP5F1C, CKAP2, ATF7IP2, SRSF11, RIF1, SMARCA2, HDLBP, ZFAND5, NOP10, FAM120AOS, SUGP2, SELL, SLC9A9, ANKRD11, RRM1, RORA, PFKFB3, CCDC92, NMRK1, MT-CO3, CCDC18, CNPY2, MIF, RAB33A, ATXN7L3B, ARPC5L, AP2M1, NDUFB11, COX8A, ISG15, POLR2H, SH3BGRL, NKG7, ZDHHC12, ARIH1, BSG, SMIM10L1, SDF4, VIM, S1PR1, NAP1L4, DNAJC15, ZMAT3, GAPVD1, RAB8B, REEP5, LRRFIP2, SNRPE, COMMD4, TNFRSF9, CD5, BCL2A1, NADSYN1, TOX2, SNRPD3, SAT1, DBI, MT-CYB, UBA1, HUWE1, DNAJC1, NDUFB10, SOS2, UFD1, KLF2, PPP6R1, CBFB, BNIP3L, RPS19, NDUFA2, GPI, TMEM131, IRF2BPL, PGAM1, LRRN3, NDUFA1, H1-10, RDX, MOB1A, CMTM6, RALGDS, EIF3A, DOCK8, GAPDH, BBC3, TOP2A, NDUFB1, TSPAN5, SUMO1, UBE2L3, FAM177A1, CDC50A, SOS1, SMAP2, EGR1, PRDX5, SMIM15, TYMP, PDE4A, CD7, TENT4B, RPS15A, MLXIP, HIGD2A, ATP5PB, HDAC7, JUND, PRKD3, GRK2, RBM25, TSPYL4, SIVA1, FGFR1, XPO1, CLIP1, KPNB1, GLS, KCTD20, NDUFS5, NUCKS1, COX16, MAT2A, SCAND1, FAM107B, TSPOAP1, NDFIP1, AP2S1, CBX3, CCAR1, PSMB3, LRBA, POLR2L, MAST4, ZNF37A, RUNX3, CSNK1G3, CAPZA2, UQCRH, FLYWCH2, PDIA6, STARD4, TARS1, TNFRSF18, OSTF1, CBX1, OST4, BCAP29, SOCS4, ATP6V0E1, SOX4, GABARAPL2, SLC25A46, SEM1, CD4, CCDC167, DRAP1, TAPBP, NUFIP2, ANKH, ACTB, GATA3, PEBP1, HSPE1, PRKAR2A, EID1, MGST3, IER5, MRPL52, SLC71A2, LYST, SYTL2, CLINT1, COA1, MAP4, CEP85L, SUMO3, ARIH2, TIMP1, OGT, MYCBP2, SKA2, KLF6, GNAS, RAB1B, GPATCH2L, SCAF11, C5orf24, SF3B5, SPTBN1, NDUFB4, RBMX, PSME2, SLC5A3, PCSK1N, UBA52, MRPL27, DCUN1D5, RBM17, AGPAT3, CALCOCO2, MZT2B, ARPC5, GSTO1, MAN1C1, TMEM14C, RPL37A, VDAC3, SMAD7, UQCRQ, CPNE3, SDF2L1, GUK1, TNFRSF10B, LUC7L3, ANXA7, MYH9, G3BP1, CCDC82, LIX1L, MRPL51, ETFA, NDUFA12, PSMD9, PLD3, RAB3GAP1, RNF167, PEX39, CHMP4B, AFG3L2, VMA21, SNX10, RPL22, PIGP, TLE3, PPP1R16B, LAMTOR4, LAPTM5, HIGD1A, PPP3R1, MRPS16, MYL12A, ATP5MC1, ITGB1BP1, PCNP, SEC11C, TBL1XR1, CD3E, PAK2, EIF4EBP2, LSM5, SLC38A2, TTC39C, KPNA1, MT-ND2, ANKRD44, ZNRF1, VCP, VPS29, SLC39A8, RRM2B, FBXW5, AGO2, TERF2IP, GMFG, HMGN3, TNFRSF25, FURIN, TOMM6, NOTCH1, RCN2, CBLB, WDR83OS, APLP2, LONP2, NAP1L1, PHPT1, MT-ATP6, CYP1B1, CD47, AP3M2, PHF20L1, DR1, CMIP, FIBP, CD53, NDUFB6, INPP4B, RAB11FIP1, SLC2A3, SEC11A, PCYOX1, COX5B, ADRM1, NICOL1, NFAT5, NOTCH2, MYO1G, SERTAD2, CFL1, SRSF9, CDCA7, PSD4, APOBEC3H, MT-CO1, TUG1, HLA-DPB1, ZNF791, RASSF2, MRC2, TNPO1, MAF, FAM168B, PLEKHA3, N4BP2, TNFRSF4, PABPC4, LRRFIP1, SH3KBP1, RHEB, NCAPD2, CAPRIN1, TM9SF2, CD82, PPP1R18, TXNRD1, ARHGAP18, DUSP4, GPR65, RNF19B, COMMD3, DCAF7, MPC2, OXCT1, JUNB, COA6, TRAM1, RASGRP1, RPL26L1, TMED8, TGFB1, SMARCA5, WARS1, ITGAE, LSM10, CTSB, RGS16, RAPGEF1, WIPF1, GIMAP5, PNMA1, SPEN, MLF2, PDE7B, CEMIP2, NDFIP2, TNRC6A, MYL6, KPNA2, SYAP1, RHOC, C12orf57, NUDCD2, IKZF4, P2RY10, BIRC3, BBLN, PHTF2, STAT4, PIM2, UBXN2A, MZT2A, TOP2B, SERINC3, MRPL36, CAST, CDK6, RGS1, HNRNPC, EIF1AY, NABP1, VPS53, EMC3, OGA, NUP58, TCEA1, GALNT1, MRPS6, NDUFA13, YIPF5, TANK, MAPK1IP1L, HLA-B, COX4I1, STAT3, VPREB3, MRPL54, PRDX3, RNASEH2C, SURF4, DNAJC19, SLC30A7, MSMO1, TM2D3, SSR3, SRA1, RANBP2, BOLA2, SEPTIN2, SMARCE1, BRI3, DMAC1, H1-3, TMEM160, SFT2D1, SNU13, FMNL1, STING1, IFIT3, CRYBG1, SYTL3, NDUFC1, RNF145, LTB, YWHAG, SP3, USP47, DEK, MAFG, DENND4A, H2AZ1, MT1E, LSM6, ARPC1B, AP2A1, PLA2G2C, N4BP2L2, AKAP11, AHCYL1, UBC, COMMD6, FTH1, NDC80, EPM2AIP1, IRF4, PLEC, CAPG, F2R, LPIN2, NDUFAF8, GLCCI1, CHMP5, RPL23, KLHL9, GNB2, SLC25A6, RALA, SMAP1, ITPR2, WDR26, HSBP1, CAB39, MAN2B1, PEA15, GTF2I, OSBPL8, RPL23A, APOBEC3C, VCF1, SLC1A4, PDE3B, TNFAIP8, CISD3, ZNF282, AKR1A1, PRELID1, PPP1CA, JCHAIN, MRPL20, RBBP6, DGUOK, FABP5, RBMS1, KDELR2, TPI1, KRAS, NDUFA3, PABPC1, KLF3, NDUFB2, RPS4Y1, SERP1, PTGER4, TM7SF3, USF2, HP1BP3, TMEM50A, MTSS1, LSM3, YIPF4, ARPC4, BCAT1, CPSF6, IDI1, RAB21, CLPTM1L, S100A8, RPS11, KCNAB2, ATP2B4, MT-ND5, ITM2A, FBXL5, RPL35, BST2, EIF4A2, FAM162A, CDK2AP1, STX11, ATP6V1F, CCDC57, TMEM154, HNRNPH2, GLO1, PABPN1, EEF1B2, H1-4, PMAIP1, ENY2, TRAPPC1, CFLAR, A1BG, TLE4, YWHAE, ATP6V0B, NUTF2, COXFA4, MTPN, HYOU1, PDAP1, CTSL, COMMD1, BECN1, ISG20, SUMF2, ADAM19, RANBP1, ABI1, PDCD10, IL10RB, ELK1, MRPL33, GPRIN3, NBDY, SPCS3, SEC61G, TRMT112, RNF19A, UBLCP1, LGALS1, PSMD1, SPN, GNB1, ARL8B, RPS19BP1, SRSF3, PHC3, DPM3, GRB2, SMC4, KMT2A, RPS2, NAXE, PPP1R7, MZB1, TMEM14B, MYC, RHOA, IL2RB, MT1X, GRINA, RPLP1, MS4A1, ITM2C, NDUFB8, STAT1, ZNF207, S100A9, ZNF106, NDUFA7, SRPRA, EIF4G2, CD226, TRIAP1, EFHD2, AHNAK, RACK1, NUSAP1, GZMA, PDIA4, USP22, ABI2, ZCRB1, SMIM19, HNRNPAB, ALOX5AP, SMIM26, HCFC1, RANBP9, SPATA13, ISCU, S100A11, SERPINB9, GSPT1, TNRC6C, DCTN2, SEC14L1, B4GALT1, YWHAZ, LENG8, DNAJB6, DYNLRB1, SYT11, FOS, TRIM38, CDYL2, LASP1, ATP5MK, NDUFS6, SEC61B, GNG5, MPLKIP, DNAJA2, GABARAP, BZW1, POLR2I, SERF2, ZBED11, ABCA5, CACYBP, TRPS1, SEPTIN6, NFKBIZ, RBM8A, ANAPC11, RB1, ZMAT2, PSMD14, RABGAP1L, RPLP0, SRGN, TAF10, ERP29, HCLS1, DUT, ARL6IP5, KDSR, EDEM1, ICAM3, ELK4, ENO1, ARID5B, ORMDL1, RAC2, STAG3, ADAM10, PLGRKT, PTMA, BMPR2, MBD2, RPL3, UBR5, SSH1, CD8A, CAP1, ATP6V1A, BUD31, MT-ND6, IQGAP1, SF3B6, DNAJC21, MT-ND4, MTCH2, RPS16, RUNX2, EEF1G, CLCN3, CD27, ATOX1, NR3C1, TNFAIP3, UQCR10, ANXA6, MAL, CBL, LGALS8, FRYL, HLA-C, TZMP1, TMEM59, MDM2, MTDH, PMVK, C11orf98, IDS, SLPI, SESN1, HDIP1, STK17B, GLIPR1, RSU1, SNRPF, LSM7, PPP1CB, CRYL1, ETF1, SMS, DDX17, PSMB6, USP9Y, FDX1, TXN, LIMD2, PDE4D, MAML2, PSMB1, ACTR2, NENF, NDUFB3, PCBP2, BCAP31, BIRC6, CD44, MICOS10, IFITM2, USP14, INPP5F, PSMB2, ZNF281, STIM2, CYB5R3, TNRC6B, DYNLT1, ABAT, DNM2, DDIT4, SNRPG, MAP3K2, ZNHIT1, ATAD2, GPR171, MACF1, SIAH2, MT-ND1, KIF5B, NME2, PRKDC, C21orf91, MICAL2, HBS1L, CD37, RPL5, KRT10, EMC7, CCL20, COX7B, NDUFAB1, BBX, RPS27L, DDX24, TXNL4A, PRDX6, SELENOH, SUSD6, RPA3, SAMSN1, VAMP8, PRRC2C, TLN1, BTG1, NSMCE1, EIF2S2, FDFT1, ETNK1, PSMA5, CKLF, TMPO, SEPTIN7, CEP350, TMCO1, RPL7, PTPN22, GPR68, MAT2B, SSNA1, LYRM9, PYURF, MBNL1, REEP3, PYCARD, ITPR1, CALR, ZNF267, SS18L2, ACADVL, TESC, PSMD10, CENPK, OCIAD2, ZNF292, TGOLN2, BCCIP, TLNRD1, CKAP5, SELENOF, BLOC1S2, PHLDA3, TOMM7, COX5A, MRPL21, KANSL1, TRNAU1AP, ZC3H7A, ATP1B3, YME1L1, COX6A1, TSTD1, PTPN7, CLTB, TIMM8B, CELF1, SAR1B, STK24, NUP98, CTSH, ABRACL, LDLRAD4, CCDC124, GALNT10, STMP1, ELOB, HINT2, CCND2, SQLE, EMC6

Column: Table_5.csv--Unnamed_0
Caption: Click here for additional data file
Genes (1273): CD63, RIPOR2, RPS29, ENSA, RPL12, PPM1G, WTAP, CCDC50, ARPC5, POLR2J, RPL14, CHCHD10, PRDX6, EDF1, PPA1, NUCB1, CAPZA1, RABGAP1L, YTHDC1, LIME1, ZNRF1, ANP32E, NACA, URI1, RPS6, TCEAL8, EIF3G, YWHAB, TBC1D10C, TIAL1, MT-ND5, ELOB, TAGLN2, LGALS3, LCN2, ATP5MC2, SHOC2, IFI44L, PSMA6, CCT5, SPCS3, BRD2, SPOCK2, SAMD9, COX6A1, PSMB4, RPL11, RPN2, TMBIM4, GIMAP1, DNPH1, OSTF1, GADD45GIP1, POU2F2, SESN3, POLR1D, CMTM6, MESD, OST4, TUFM, MAF, STK17A, UBE2L6, ITGA4, MAP2K2, HNRNPA1, PAFAH1B1, RNPS1, PNN, ATP5F1E, RPL41, ACTG1, RPSA, GTF3A, PDCD4, FTL, SRGN, SQSTM1, IL2RG, ORAI2, DDIT4, MTIF3, CCND2, MT-ND2, CD4, SETX, AIP, NDUFB8, METAP2, ATP5IF1, PRDX5, COX7B, NPM1, HDAC1, IRF1, EEF1G, SRP72, HNRNPA0, RPL8, RPL35A, SNW1, CSDE1, GPX4, PSME1, TALDO1, GPR183, KPNB1, CD6, CLIC1, ISG15, GRAMD1A, H1-3, ANKRD12, CEBPZ, RTF1, BOD1L1, MYH9, GSTO1, CREBRF, IKZF3, DGKA, GIMAP7, ZNF292, SRSF11, CHD3, RSBN1L, FMNL1, FDPS, LAP3, HLA-C, LARS1, EPC1, PPP1R12A, PDCD2, TMEM59, CTSS, PSMA2, REX1BD, DDX5, LY75, CRIP1, PCSK7, RPS3A, S100A4, HCLS1, BUD31, TGOLN2, CD53, IRF2, MPHOSPH8, CSK, LSM4, MSL3, LBR, PPIG, IQGAP1, PHF3, WDR1, ORMDL1, GPBP1, SEC11C, LRRFIP1, ANKRD11, SCAF11, CD3G, CHD4, CCR7, EIF4B, FIS1, ELOC, DNTTIP2, MAF1, LBH, RCSD1, ODF2L, CLEC2D, NCOA7, SEPTIN7, CD7, BTF3, PSMC1, GCC2, TERF2IP, LDHA, RBM25, NOL7, AIMP1, CPNE1, RPS21, CCDC85B, EIF3F, COX5B, CACYBP, ASB2, MORF4L1, UBE2M, NRDC, BRK1, UPF2, PNRC2, REST, HLA-B, ROCK1, PSMB8, NME3, RBPJ, PPP2R5C, RPL31, BUB3, PPP4C, SSR2, AQP3, GTF2I, IMP3, S1PR4, TLN1, CFDP1, TCEA1, TAF10, BZW1, ELF1, EIF4H, NMI, HLA-DRB1, COX4I1, DUSP2, ITM2A, IRF7, STMN1, SRSF2, CFLAR, FNBP4, FXR1, DYNC1I2, TMPO, SSU72, CCM2, IFIT1, COPE, RAB14, TECR, CASP8, NCOR2, ISG20, IL32, MSN, HNRNPH3, SAP18, GABARAP, CMTM8, SLFN5, CDC42SE1, PSMA5, RPL29, FAU, S100A2, TLK1, PHIP, STAT3, LSM14A, ARL6IP1, TLE5, CHD2, GOLGA4, HLA-F, SPCS1, SON, CDC37, HLA-E, TCF25, FOXP3, SNRPG, SRSF4, VAMP2, RPS15, SLTM, RPL4, TMED9, UBL5, MED4, DCXR, RPS4Y1, TNFRSF18, SMCO4, FAM107B, CIRBP, MT-ND4L, CDC42SE2, SYNCRIP, PLEKHO1, HNRNPDL, ANAPC16, HSPA8, TFRC, ARL6IP5, ARPC4, YWHAE, CHMP4A, SKP1, KLF6, SNRPN, KDM5B, RSL1D1, PAPOLA, LDHB, NDUFA3, R3HDM2, ARLN, RBBP6, RPL7L1, COTL1, FXYD5, ETS1, PPP1R7, VPS4B, P4HB, IFIT3, C19orf53, SELENOK, MX1, CCNI, VDAC2, BATF, ECH1, EPSTI1, TCF7, ATP6V0C, PRPF40A, RPS8, RBM8A, CALM2, EZR, HSP90AB1, GALM, SAMD9L, ABRACL, YY1, SELENOW, PSMB10, TAF15, PLCG2, PPP1R18, MOB1A, NDUFB7, UQCRC2, HMGB2, ENO1, SELL, UQCRB, TRIR, SKAP1, MRPS21, ZBTB38, TOMM20, UBXN4, SHFL, MZT2A, LY6E, LGMN, BSG, SH3BGRL, ZFP36L2, ARPC1B, RPS17, YWHAH, MBP, CCSER2, NHERF1, LTB, PTPN1, EMB, SNRPD1, SSR3, ATP5MF, TSC22D3, NFKBIA, AAK1, EIF3M, RPL27, ZNF207, PDIA3, ST13, AP2B1, IFITM2, RORA, XAF1, PEBP1, YBX1, BIN1, KLF13, EIF3K, NAP1L1, ACAP1, SYNRG, PSMC3, TRADD, UQCRQ, OCIAD1, TUBB, DUT, RPL17, PRMT1, NDUFV2, VAPA, APBB1IP, RPS15A, EIF5B, TMEM123, RPL7A, UGP2, USP16, IL16, JAK1, SRSF10, RPL28, HLA-A, MYDGF, SEC11A, RAB5IF, PLIN2, MZB1, MBD2, NSD1, PPDPF, EIF5, SLIRP, LEPROTL1, MAZ, ADI1, RPS24, CDV3, KMT2A, ZRANB2, KIF2A, PARP1, IGBP1, SEPTIN1, PRDX1, GTF3C6, TTC1, HINT1, SERP1, PSMD13, NUB1, PET100, RAD21, BAZ1A, NEDD8, MLEC, TYMP, CDKN1B, PARK7, ANXA5, MALT1, SNRPB, UFC1, LCP1, ATP5PO, UCP2, UTRN, PSMA7, CLTA, UPF3A, PRMT2, OGA, RPL7, NHP2, RNH1, USP15, HSPA5, S100A9, KTN1, LUC7L3, PTPN7, PGK1, CALM1, PJA2, EIF2S3, HNRNPM, CYCS, RPL15, TMEM258, ZFP36L1, IQGAP2, ARPC2, SF1, CHCHD2, EIF3L, VPREB3, MAL, ABCF1, PRDM2, ANP32A, CCDC12, RNF7, MYL6, SSBP1, SOD1, FGD3, RPS4X, PYCARD, CANX, TNIP1, PSMC5, PRPF38B, BTG2, SRP14, POMP, TXNIP, MTPN, ARHGAP30, BDP1, GIMAP6, ARPC3, CD74, STK17B, TRIM22, YWHAZ, RBM6, MT-CO3, SEPTIN2, IFI16, UBE2V1, ACADVL, ITM2B, LIMS1, RPL10, DDX39B, RPL22L1, RPS7, ARF1, TNFRSF1B, SUSD3, STX16, SP140, CASP4, SNRPB2, GRB2, RSRC2, ARHGDIA, SELENOT, IK, UQCR11, CYBC1, DNAJA2, GNG5, GNAI2, CYBA, RESF1, SRRM2, HLA-DPB1, PCM1, CCT3, TMA7, SUMO2, RHOG, PTGES3, RPL10A, RALY, APOL6, UBTF, PFDN1, RAP1A, PFN1, RSAD2, TXNL1, CHURC1, CALM3, ATP5F1B, EIF1AX, HCST, GMFG, NDUFA1, PSMB9, DSTN, MRPS34, GUK1, POLR2J3, H1-10, ATP5MK, CSTB, CNPY2, VCP, RSRP1, NKTR, PRRC2C, PHACTR2, GHITM, LAPTM5, WDR83OS, MS4A1, TNFSF10, RSL24D1, N4BP2L2, RPLP2, MCL1, ARHGAP45, PKM, PHF11, MIER1, WAPL, HP1BP3, DDX21, PSME2, SEC62, CLEC2B, DOCK8, PABPC4, PPP1CC, KLF2, RPS3, TIGIT, JPT1, SRSF3, COXFA4, SNX3, RABAC1, TRA2B, MBNL1, SLC25A3, PYURF, MRPL34, NAP1L4, DDX6, BIN2, BAZ1B, ZC3H15, IDH2, RANBP1, SAT1, VPS13C, ACTR3, SH3BGRL3, TIPARP, HNRNPK, TMEM219, MYL12B, SLC25A6, EIF4G2, TMCO1, EPB41, HADHA, ATP5F1C, RPL32, TBCB, LAT, RPS2, SRRM1, SLC25A5, PSIP1, CCT2, B2M, NDUFA11, HLA-DMA, IFI35, RALBP1, KAT6B, ATP6V0E1, CD28, JUNB, RPL13A, VIM, ERH, ACTR2, WNK1, CYLD, NECAP2, ANXA2, RPL6, COX8A, PDCD6, PSMD14, GSPT1, XPO1, PRPF6, MIF, THOC7, PRELID1, OAZ1, HMGB1, CD79B, HNRNPR, C1QBP, SRSF9, CARS1, CD48, SMDT1, ATP5PD, TOMM22, SOCS1, EIF2S2, RPS20, OPTN, MCUB, RILPL2, LARP7, CNBP, PGAM1, HMOX2, GPS2, MXD4, STK4, CDK11A, COX7A2, GABARAPL2, EAPP, RPL22, ARPC5L, DDT, CWF19L2, RAC1, EIF5A, SNU13, TTC39C, WIPF1, RNASET2, CD3D, LSP1, CTSC, SETD2, HERC5, PYHIN1, UQCRFS1, FURIN, YWHAQ, HMGN2, IL7R, SEC61B, AKAP9, SNX17, SYNE2, SP110, SNRNP70, NOP58, SERF2, PIM2, DDX46, CORO1A, CXCR4, CDK13, IFIT2, BRD7, FRG1, IRF3, DRAP1, CIB1, H1-4, CLDND1, MT-ND6, JUND, RAN, GBP4, RBBP4, HNRNPA2B1, PTP4A2, PSMA1, ATP5F1D, LMAN2, HLA-DPA1, GAPDH, ITGAL, DENR, PGLS, UBXN1, PDAP1, HLA-DQB1, RPL5, CELF2, MTERF4, SCAND1, NDUFA10, C11orf58, RNF145, NEMF, DNAJC8, ITGB1, ARL6IP4, UBE2L3, NSRP1, SEPTIN9, MACF1, CCT4, OFD1, NCOR1, ATP6V1G1, NIPBL, IL2RA, ENTPD1, BPTF, CSNK2B, SF3B2, TNFRSF25, ITSN2, MICOS10, S100A6, TAOK3, SELENOS, CD37, EIF3H, SOCS3, NSA2, APEX1, TRIM38, SP100, PA2G4, USP34, YPEL3, LSM2, EVL, EIF3D, CSNK1A1, PCBP2, PSMD4, CDC42, GOLGB1, EIF3A, JCHAIN, WAC, MDH2, ASH1L, EIF3J, GGNBP2, TBC1D4, XRCC5, ICAM3, ZNF706, RPAP2, RPS10, IER2, SUZ12, ZNF638, BIRC6, DNAJC21, TBCA, C9orf78, GNAS, LAG3, VDAC1, GSTK1, PARP14, ATP5F1A, SPTAN1, COX5A, STAT1, DPP7, CAP1, ABHD17A, GDI2, RAB7A, UBB, CCT7, XRN2, RTRAF, NR3C1, STAG2, TSPO, PARP9, CYTH1, RPL26, CD47, HLA-DRA, CCT8, SSNA1, RAD23A, SET, PHB2, SRI, MT-CYB, CYTIP, BAX, ZMAT2, CSNK1G2, SPCS2, NUCLEOLIN, PTPN2, H2AC20, ICOS, CD52, H3-3A, TPR, LAMTOR1, TAF1D, ILF2, NASP, THRAP3, PRR13, MRPS6, SMC3, RNASEH2B, MRPL20, ASXL1, S100A8, RPS9, CALR, MX2, TANK, MTDH, DYNLRB1, RBM39, RPS23, NDUFAF3, TUBA1B, SF3B1, CNOT6L, ZNHIT1, BCLAF1, PRDX2, XRCC6, DYNC1H1, DNAJA1, HSP90B1, CDK2AP2, TRAF3IP3, SRP9, MYC, UBE2D2, PTPRC, PAIP2, FYB1, PSMD7, CMTM7, EML4, RBM4, IFI6, STING1, CCT6A, NDUFB4, MAP1LC3B, HNRNPF, AMD1, RPS18, CD81, EIF4A1, PTMA, HDGF, TUBA4A, GBP5, BST2, RPS16, NME2, KMT2E, KIF5B, TPM3, CD2, SLC3A2, UBE2N, UBC, CD59, PIK3IP1, REXO2, BACC1, MIS18BP1, ATF7IP, WDR43, SH2D1A, CAPNS1, KDELR1, NCBP2, NUCB2, CD3E, BRD4, ARGLU1, CAST, FBL, EID1, FTH1, DBNL, TNFRSF14, BCAP31, TTC3, XRN1, PSMA4, COPS6, PIM1, IRF9, NOL8, TNFSF13B, BCL11B, SERBP1, TAF7, CLTB, DYNLL1, HEBP2, RPL36AL, NDUFB10, MT-ATP6, DNMT1, MED10, RPL23A, PBXIP1, TMSB4X, PASK, AURKAIP1, AP2S1, RPLP0, TUBB4B, RPS25, FCMR, CD247, H2AZ2, PSMD8, IKZF1, ZNF106, ARHGDIB, ATF4, ATP5MG, HNRNPH1, CD69, TRAPPC1, CEP350, DDX18, SUB1, YTHDF2, BTG1, G3BP2, FKBP5, H3-3B, MT-CO1, PNRC1, SEM1, ATP5ME, NDUFA13, GBP2, RAPGEF6, NONO, MACROH2A1, TBL1XR1, GIMAP4, S100A11, MYCBP2, EIF6, RPL19, EEF1B2, RHOH, CFAP97, RPL18, UBE2B, POLD4, NUCKS1, ATP5MC3, TMSB10, LCK, XBP1, TAX1BP1, TKT, CYRIB, CLNS1A, TOP1, RAP1B, RBCK1, TSHZ2, UBE2I, CD79A, RGS1, GPATCH8, BANF1, VMP1, TAP1, DAD1, NCK2, HMGN1, NDUFB9, VPS28, TNRC6B, GYPC, RPL13, SNRPD2, TNFAIP8, ATF6B, RPS26, RFC1, ADAR, HNRNPU, RPL24, DDX17, SLC4A7, NOP53, SARAF, SRPK2, FYN, AKAP13, RAC2, ATM, PSMB2, EIF1, HIF1A, ACTB, RPS13, CTLA4, ZC3HAV1, ANP32B, FKBP8, PSMB1, SLA, HNRNPL, SMAP2, CD27, EIF2AK2, CTSD, TRIP12, SSR4, RHOA, H1-2, ARHGEF1, RBMX, NSD3, ARID4B, DHX36, PAK2, UQCRH, ARL4C, EMP3, SEPTIN6, NMT1, IFITM1, TPT1, RPL34, RBM27, HNRNPC, FNBP1, H2AZ1, MRFAP1, HNRNPD, GIMAP5, TRABD, METTL26, CHMP2A, SP140L, RNF213, FUS, FKBP1A, RPL36A, RPS5, CAPZB, KRTCAP2, PABPC1, CBX3, NUDC, IGFLR1, RPL21, MDH1, SRSF5, KHDRBS1, N4BP1, EIF3I, SH3KBP1, USP48, U2SURP, PPIA, RNASEK, SFPQ, TMBIM6, PCBP1, GSDMD, CCNDBP1, ANXA11, RSF1, KDM5A, RPL38, PPP1CA, DDX3X, SMARCA5, EEF1D, ARID5B, ILF3, ARID5A, RBM3, GZMM, EEF2, SMARCE1, LPIN2, ETFB, ZNF101, ERICH1, TRAPPC5, CTCF, GPSM3, MZT2B, TNFRSF4, JUN, AP2M1, SAMHD1, MDM4, SRSF7, GPRIN3, ALKBH7, RACK1, PRP4K, CCNL1, CUTA, SEPHS2, ARID4A, RPL35, TUT4, ERP29, DDX24, PSMB3, SLPI, SSB, SUMO1, DNAJB6, FAM133B, PDIA6, CIRSR, RPL9, TMEM50A, TIFA, FOXP1, HSP90AA1, EIF3E, UBE2D3, RPL18A, PPIB, S100A10, SNX6, NDUFS8, ZC3H13, HNRNPA3, TRAM1, PLAAT4, PIM3, H4C3, TXN, SYF2, UBALD2, ACIN1, HSPD1, HERPUD1, GSTP1, COX7A2L, SUPT16H, SINHCAF, HIGD2A, PPP1R2, RPS12, MYL12A, APRT, PSMA3, NDUFB11, VAMP8, COX6B1, PSMB6, STUB1, KLRB1, CFL1, EEF1A1, LIMD2, JTB, ATRX, ARF6, RBM17, RNF19A, WASF2, CNTRL, CHD1, EIF4A2, RPL3, BBLN, TPM4, EVI2B, COX7C, DNAJC7, PTMS, WAS, CGGBP1, SERPINB1, FAM32A, PNISR, CST7, TPI1, DEK, RPS27L, SMCHD1
